Paper: PMC5089609
Gene lists read by software from the paper's tables and supplementary files (Rummagene). Names were converted to human gene symbols, whatever the organism studied; row order is not kept.

Column: APT-44-157-s001.docx-4-Gene
Caption: Figure S1. Study cohort dosing overview. Figure S2. Hierarchical clustering with Log2 fold change in the top 50 differentially expressed genes from baseline to Day 36 by treatment. Table S1. Summary of safety findings in the single‐dose cohorts. Table S2. GS‐5745 plasma pharmacokinetic parameters in the single‐dose cohorts. Table S3. GS‐5745 plasma pharmacokinetic parameters in the MAD and SC cohorts. Table S4. Biomarker values according to treatment group Table S5. Top differentially expressed genes from baseline to Day 36 by treatment. Table S6. Top differentially expressed genes from baseline to Day 36 by response status for patients treated with GS‐5745  Click here for additional data file
Genes (50): VLDLR, LIPA, RNF144A, S100A7, NFE2, CD86, CYP2S1, SLC1A4, FAM167A, PLEKHG6, CDCA7L, BCAT1, FCGR3A, CHN2, ABCG2, F11, ITSN1, CXCL6, MAPRE3, LILRB1, SLC16A5, PDK4, S100A9, GJA1, CEP128, CDC14A, OSBPL1A, ADIRF, CLEC4E, AQP11, FKBP11, RHOU, CCL18, CLCN4, SIGLEC9, KRT2, SLC25A34, TRHDE, PRKAB2, IL19, IL2RA, AQP7, VNN2, SEMA4A, TINAGL1, MME, PI3, HMGCS2, PRAP1, ME3

Column: APT-44-157-s001.docx-5-Gene
Genes (49): NFE2, WDR72, ABCG2, SLC30A10, ABCB1, SLC20A1, CSF3R, FCAMR, NKX6-3, TRIM9, SLC51A, MSLN, FAM167A, TF, S100A12, VLDLR, PDK4, FCN3, HSD3B2, S100A9, RHOU, MMP3, ACOD1, CYP2B6, CYP3A4, PPARG, PRKG2, SLC26A4, EFNA1, IRX3, TMCC3, PCP4, SIM2, ADIRF, SLC16A1, IL23A, HSD3B1, IL17A, CD300E, CHI3L1, GPR4, CYP2S1, AQP7, HSD17B2, NUGGC, REN, AQP8, PITX2, S100A7
